Paper: PMC7301280
Gene lists read by software from the paper's tables and supplementary files (Rummagene). Names were converted to human gene symbols, whatever the organism studied; row order is not kept.

Column: MSB-16-e9596-s008.xlsx-Tab2-Tab2_Protein_complex_analysis_12wph_vs_5wph
Caption: log2 fold change > 0.5. The complete list of stoichiometry changes is available in **Dataset EV6**  Dataset EV6  Click here for additional data file
Genes (914): MLLT1, RBBP5, RPL23A, TRAPPC3, DPF3, THOC2, COPG2, CDC16, HNRNPL, TJP1, SMARCD3, PSMD12, ERH, SPTAN1, COPS7A, ATP5PB, CNOT10, SUDS3, CTDP1, EXOSC8, MRPL28, ELP2, CKB, EIF2B3, NXF1, TAF5L, ARPC5, NAA38, NDUFA6, COPA, CNOT7, EIF2B5, CDK8, PRKAR2B, TAF5, RPS12, LARP1, RPS24, RPS3, INTS13, PPP2R5D, INTS10, PFDN4, PSMC3, CDK17, CTBP2, EP400, STRAP, HNRNPUL1, SF3A1, KMT2B, ATP6V0A2, RPS27A, AP3B1, COMMD3, CDK14, DDX5, PDHA1, POLR1A, SUPT5H, RPS14, DLAT, HNRNPU, BOLA2B, AP1B1, MAP3K15, WDR47, RPL4, RPLP1, PIGS, TMED4, RANBP9, SEC31B, CHD3, CCT3, RPN2, SNAP25, CUL2, RUVBL1, SNRPB2, EVI5, ALYREF, AIMP1, TRAPPC1, RPN1, COPS5, EIF2B1, COX4I2, BCAS2, AP1G1, RPS27, EXOC8, COX6B1, PSMA8, VPS26A, POLR3B, CAPZB, RSL1D1, RPL35A, RNF2, MCM2, MRPS25, MYH9, KARS1, MECP2, ARFGAP2, CXXC1, ARID1A, STAG2, GNB5, DNAJC19, RPRD2, CD2BP2, WDR3, INTS2, RPL11, HNRNPK, WDFY2, NUP62, RPS8, GEMIN5, PFDN6, RPS19, MAP3K5, PDS5A, EXOSC1, THOC3, CCDC12, SYF2, SF3B3, RAD50, DEK, TAF10, MED9, PSMD11, RANBP10, PPP6R2, CDK11A, LLGL2, AP2M1, PIGT, RPS13, ELP3, ELP1, EVI5L, MOV10, YEATS4, IARS1, NDUFB6, STX1B, EIF3A, DHX35, TIMM23B, CCNT2, PRPF8, COG7, MRPL40, ATF7IP, GID8, USP28, MRPL11, URI1, STAM, SMC1B, MRPS15, DYNC1I1, ATP6V0A1, ANAPC4, SNX2, VCL, RBM25, RPS16, HNRNPM, SMARCA2, CPSF6, CTBP1, ATP5F1C, DDX3X, NHP2, DKC1, MED23, MCM6, DPF1, COG2, COPE, MRPL38, SETDB1, UQCRFS1, TMED7, CTNNB1, GEMIN7, ISY1, MRPS16, TUSC3, TAF6L, SRC, ZMYM3, CACTIN, POLR3H, HSP90AA1, PSMD8, RPRD1A, TRAPPC8, DICER1, INTS1, RPL17, NDUFS7, MAGT1, GATAD2B, ANAPC1, PRKAA1, SNRPD3, RPL15, M6PR, TRRAP, EIF4A2, GPATCH1, ZMAT2, MAEA, MYBBP1A, GNL3, RPL27, VPS33B, UQCRB, PHF10, PRPF40A, DDX41, LSM8, POLR3E, POLR3C, SMG1, WDFY1, MRE11, RFC2, DXO, CLUH, GNL2, ANKRD28, PES1, PDK3, HNRNPA3, PTK2, PAF1, BCKDHA, DMAP1, RPS17, MNAT1, SLTM, GNB1, JUP, SMARCA5, BUB3, COX5B, CNOT8, SNRNP40, SNX1, SMARCE1, TBC1D4, CNOT1, ARPC1B, EAF1, PSMB7, AGO2, WDR5, UPF3A, SYK, LAMA3, TIMM50, PRPF19, RPL7L1, COPS6, CNOT6, SIKE1, HSPA4, CBX8, ATP5F1B, RCOR3, MAGOHB, POLR1B, SEC31A, RPL38, ATP5MG, CHD4, POLR3D, HSP90AB1, LSM2, HCFC1, MED4, NUP88, UTP18, WDR77, NUP107, NUDT21, PSMD6, COPB1, ILF3, CDK18, AP3S2, NUP35, SETD1B, STAM2, NUP214, ATP5IF1, HDAC3, PDRG1, EIF2S1, PDS5B, THRAP3, EIF3I, PDHX, EXOC3, PABPC1, PSMC2, MSI2, TRAF2, SMARCA4, GNAI1, VPS18, CASC3, PRKAA2, ARPIN, CDC27, WDR26, RPS6, NFKB1, HNRNPR, UPF1, CNOT3, KIN, INTS8, KMT2C, MTA3, VPS33A, CPSF3, RFC4, ERCC3, CNN3, LIG1, ITGB2, TRAPPC5, MPP3, AP3B2, IPO4, VPS35, EIF3B, REL, PRMT5, COX4I1, ZFYVE21, SMC3, GEMIN2, ZEB2, CDC34, RPS10, SNRPN, TAF6, NAT10, WDR12, LEO1, RPL8, RPL6, UQCRQ, TIMM21, VPS29, EIF3J, CCAR1, RARS1, MCM4, RFC1, RPS4Y2, COG6, MRPL32, LLGL1, EXOSC4, ELP4, ATP5F1A, TRAPPC6A, NUP133, XAB2, LARS1, RPS20, RPL7, SEC13, PDP2, NCOA6, EXOC6B, ING3, TBKBP1, MFAP1, EXOC2, YWHAB, CREBBP, RBBP4, GPS1, EIF3G, GSPT2, COPB2, RFC5, ATP5F1D, RPL5, DDOST, TRAPPC10, PPIL3, EHMT1, SNRPD2, RBBP7, CCT4, AP3M1, MRPS18C, ATP6V0C, NASP, PRPF6, TAB2, RABGAP1, AP3D1, CYC1, UBE2R2, RPS3A, HMG20A, NUP93, PRKACB, PSMB2, NCOR2, VPS11, MRPL21, EIF4G2, MBD3, PSMD2, SIN3A, RPL13, DYNC1H1, VPS39, HDAC1, RPL21, FRG1, STT3A, DDX39A, PPP2R5E, ARPC3, LAMB1, ACTR1B, GNL3L, GTF2F1, CDK9, EIF1, RPL34, TCEA1, RPLP2, PHF21A, EIF4G3, ITGB4, SEH1L, TAF1, NUP160, MKLN1, LSM6, PSMA5, DLD, TCERG1, BAZ1B, RPL22, NUP98, HTATSF1, UTY, VPS41, DHX15, UPF2, GNAZ, NCAPG, AFF4, RPL36A, SUGP1, MRPL1, ARHGAP17, FKBP5, POLR3A, RUVBL2, PRKDC, DNAL4, PPP2R1B, TRAPPC4, MED27, ARCN1, AIMP2, CUL1, CAPZA2, INPP5K, ACTL6A, VAMP1, BTRC, THOC6, MRPL2, CBX3, COPS8, RPL19, GPS2, NUP37, MED1, RPL37, ANAPC7, GTPBP4, COG5, RPL18, ATRX, EXOC5, SNX6, MAP3K7, ACTBL2, SF3A2, DDX1, EIF2B2, RPL7A, PPWD1, CTR9, HSP90B1, STT3B, EXOSC3, GTF2B, DARS1, FAM50B, RPS23, RAB10, PAXIP1, MAP2K2, CBX2, NUP50, SMC2, COPS2, SUGT1, CCNY, SNRPF, TRIM33, DIDO1, SMU1, PPIL2, CNOT11, RPS15, EXOC7, SF3B6, NUP85, SF3B1, CPSF2, MRPS14, GTF2E1, PSMB1, DNAJA1, INTS4, HSPA6, EXOSC10, RPSA, RPS28, POLR2A, UTP6, DHX9, EXOC4, ERGIC3, RNPS1, MRPL15, LMO7, ZRANB2, PSMC1, ATP6V1F, NUP43, WAPL, YWHAG, WDR36, PRKAG2, CPSF1, RPL3, RPL30, RPS9, HSPA5, PSMB3, CCT5, CDH1, MIF4GD, TBK1, TOP1, SSRP1, SMARCB1, RPS25, ATP6V1E1, RFC3, MCM7, RBM5, PRKAR1B, ATP6V1D, RPS2, HSPB1, PPP2R5C, POLR2D, MYO1E, CCT8, BOP1, PRKAB1, CDC23, ANAPC10, MED24, GTF2H1, C9orf78, RPL9, NUP205, CCNT1, PSMD3, ECPAS, COPZ1, SMARCD1, SF1, EFTUD2, COX6A1, EWSR1, SRRM1, SH3KBP1, RAB8A, COG1, COPS3, PLRG1, MRPS2, PIGU, PQBP1, CDC40, RPL13A, ESR1, EIF4A3, TCP1, RPS11, RCOR2, STX4, TPR, ACTN1, AP1S1, PSMD1, MAPK1, TFAM, PRKAR1A, BCAR1, POLR2B, RPL32, ZNFX1, MCMBP, MRPS7, MRPL13, TMED10, VPS16, EIF5, EIF4E, MTA1, GATAD2A, ATP5PD, CDK7, COMMD3-BMI1, C1QBP, EIF3L, NUP153, HIRA, RPS26, SAP18, MRGBP, CDC73, SAMD13, COPS4, HSPA13, MED17, TBL1X, NDUFS3, CWC15, POLR1E, RPA1, PBRM1, AP1S2, RPL18A, RPS15A, INTS3, MRPL23, RPL27A, YWHAE, MRPL46, MRPL22, CCNYL1, PSMD13, FAM32A, THOC7, MRPL17, ARPC1A, DYNLL1, ELP5, PSMC4, CCT6A, RPS7, MRPL4, TBL1XR1, PSMC6, VPS72, PDP1, RPL24, DDX23, PSMA6, ATP6V1C1, PSMD5, MRPL27, CHUK, HNRNPA1, VBP1, CNOT2, HNRNPAB, MEAF6, RPL22L1, INIP, PSMA4, SNAP23, RPL36, TAF4, NOSIP, POLR2E, SKIC8, STK38, THOC5, MED18, RAD21, INTS11, EIF2S2, CSTF2T, SEC23A, DNAJA4, PSMC5, PSMA2, ATP6V1H, EXOSC6, STXBP5, NUP155, DNAJA2, G3BP1, MRPS35, ARPC2, TOP2A, PRP4K, SIN3B, MRPS11, PTBP1, TARDBP, GPAA1, ZMYM2, CCT7, CACNA1B, SFPQ, UQCRC1, SEC24B, LSM3, MRPL44, ACTR3, EIF2B4, MRPS5, PARP1, MARK2, MRPL53, MED8, CD2AP, XRN1, TMED2, RPL23, SVIL, CSTF3, RPL35, PRKACG, PSMD7, COG3, RPS21, RBM8A, TAB3, RBM39, WDR83, PRPF38A, EXOSC7, ACTR2, RPRD1B, GNAO1, ASH2L, LSM4, LUC7L, TAF9, POLR1C, ILF2, PSMD14, PPP2R5A, SEC23B, TLN1, PDHB, MED11, COG8, VPS26B, TAF15, CDC37, SAR1B, NDC1, HNRNPD, CPSF4, CDK5, GEMIN6, PPP2CA, MAP2K5, CAPRIN1, MED14, POLR2H, CRNKL1, SUPT6H, TIMM17A, NCAPD2, ADRM1, TBL3, MED10, SNRPD1, PIGK, DYNLL2, SNRNP200, MED16, FIP1L1, UQCRC2, GNAI2, PSMB6, MED13, MRPS9, MRPL43, PRKAG1, SAP130, RPL14, ATP6V0D1, LAMC1, AQR, PDCD4, ATP6V1G1, SMC4, CLU, ING4, RNF7, RAB8B, IKBKG, PI4KA, FBXL20, UXT, NPM1, EIF4G1, SAFB2, CBX1, CWC27, INTS7, XRCC6, IQGAP1, CLP1, PARP2, XRN2, COG4, MCM3, BCKDK, UPF3B, CWC22, TARBP2, PFDN1, FLNA, DAXX, KDM1A, COX5A, SSB, UQCRHL, SNRPG, PFDN5, API5, CDC5L, MRPL3, TAF12, XRCC5, NUP54, RPL10A, SEC24A, RABGAP1L, KMT2E, MED6, STAG1, NDUFAF1, MRPS17, HAT1, PSMA3, PCF11, NUCLEOLIN, MRPL16, PWP2, MAP2K1, POLR3F, CCT2, RAE1, SF3B4, POLR2C, RBM10, SF3A3, LAMA5, YPEL5, RPL10, NCAPH, RPL28, CTNNBL1, TRAF7, PNN, PALS1, MRPS23, DRAP1, EPRS1, SNRPA1, ETF1, CKM, SEC16A, SMARCC1, PRKAR2A, MED15, MRPS10, RPLP0

Column: MSB-16-e9596-s008.xlsx-Tab3-Tab3_Protein_complex_analysis_39wph_vs_12wph
Caption: log2 fold change > 0.5. The complete list of stoichiometry changes is available in **Dataset EV6**  Dataset EV6  Click here for additional data file
Genes (851): NDUFAF1, MRGBP, CCNYL1, TRAPPC10, RFC4, GNL2, SEH1L, WDFY2, MCM2, RPN1, CWC22, BCKDK, MRPL28, NUP205, DCAF5, COG6, SRP54, CNOT1, RPL21, ACTL6A, EXOSC4, ZMYM3, TMED7, ATF7IP, UTP18, MFAP1, TIMM21, RPL38, PDS5B, MCM4, TOP2A, ANAPC10, MRPL32, RPS11, NCOA6, CNOT11, PSMD12, CTNNBL1, COPB1, RPLP2, ATP5F1B, CLP1, CDC23, VCL, RPL18A, EIF3A, ARPC1A, TBK1, PCF11, KARS1, SEC31B, WAPL, CDK17, PES1, CDK5, DDX1, CTDP1, MCMBP, SUGP1, NPM1, WDR36, RPLP0, EIF3B, ARPC5, MED15, WDR5, CACTIN, LLGL2, FKBP5, THRAP3, ARPC1B, ANKRD28, SYF2, PSMC6, YWHAB, KIN, WDR83, INTS11, PRKAR1B, TBC1D4, SVIL, POLR3F, RBM5, RPL35A, ILF2, EXOSC10, MED17, MRPS25, RCOR3, TBKBP1, COPS2, LAMC1, MRPS23, MRPL21, RPL7L1, STT3A, HNRNPD, GPS1, RAE1, SMARCC1, EWSR1, PRPF40A, SMC1B, SF1, STAG1, EIF3L, ATP6V0D1, SNRNP200, SF3A1, RPS2, PXN, HCFC1, DLD, HSPB1, TIMM50, GTPBP4, COPZ1, RPL7, HNRNPA3, CDC73, RABGAP1L, RPL17, PPP2R1B, SF3A3, NUP88, CDC37, COX6B1, GNB5, RPS3A, VPS26B, CDK18, COPS5, NUP214, INTS1, TOMM22, RPL11, DHX9, CHD3, MSI2, GNAI2, PARP1, GLE1, TRAPPC5, SMARCA2, XRN1, PDHA1, EIF4G1, TOMM7, RPL3, COPS7A, RPS26, RAF1, SF3B3, HSPA5, CDC16, EXOC7, NOSIP, PSMC5, CWC15, EIF2B5, DRAP1, MOV10, PDHB, HAT1, MRPS5, SUGT1, RPL35, AQR, FRG1, DXO, TLE3, NAT10, COX6A1, BOP1, COX5B, MAGT1, RPL23A, INIP, DNAJC19, MRPL43, PBRM1, MED14, RANBP9, HSPA6, EXOC8, PSMD1, SMARCD1, PSMD10, ATP6V1D, ECPAS, NUP35, RPS13, COX5A, EIF4G2, COG5, ATP5F1D, NUP54, TMED2, EIF2B1, SKIC8, EXOSC7, VPS26A, PSMB1, ERH, HNRNPK, RBM8A, MRPL53, LARP1, MAP2K1, PFDN5, SMU1, TAF9, DNAJA1, RPL6, VPS33A, PPP6C, TPR, VPS16, MRPS9, EIF2B4, TIMM23B, PSMC2, MEAF6, COX4I2, PSMD5, PSMB2, RBM10, PSMC1, TRAPPC8, POLR2E, IKBKG, RPS20, RPS4Y2, PIGK, CKB, HSPA4, RSL1D1, PSMD7, SF3A2, CDC40, RPS15, PSMC4, RPS27, ATP6V1E1, ELP3, BCKDHA, CCNT2, PFDN4, ILF3, PDP2, RBBP7, ELP5, MBD3, PRKACG, LLGL1, DLAT, VAMP1, UQCRQ, MIF4GD, RPSA, ATP5IF1, ARID4B, ITGB4, HSP90AB1, ERGIC3, GPAA1, MRPL11, SRRM1, CAPZB, VPS39, GNAI1, PRKAA1, VPS29, PPP2R5E, NUP133, SEC23A, SNAP23, CNOT6, TOMM40L, AP1G1, SEC23B, FAM32A, MED24, STT3B, PSMA2, HNRNPAB, ING3, EHMT1, SMARCB1, PFDN6, INTS3, EXOSC8, DDX41, RFC5, STXBP5, ARPC3, ATP6V1G1, EIF3J, MRPS15, RAB8B, PDK3, PFDN1, POLR3D, DAXX, TBL1XR1, MTA1, COG7, YWHAE, RPS27A, CNOT3, ATP5PB, TRAPPC4, VPS18, TRAPPC1, POLR1A, SSB, INTS12, SAR1B, MRPL38, RPS24, SNRPB2, TJP1, PNN, MRPL46, RPL8, HNRNPU, ARPC4, ACTBL2, SEC13, RPN2, RPS7, RPS19, CCNY, EPRS1, RPL9, DEK, LSM2, PRKACB, EXOC3, CSTF3, EXOC4, CBX1, CD2BP2, TOP1, SEC24B, C1QBP, RPL34, PWP2, HNRNPUL1, SAFB2, INTS13, COPB2, THOC6, ZMAT2, PRKAA2, POLR2D, SNRPD3, LARS1, HSP90AA1, PIGT, RPL14, RPL19, COPG2, ZRANB2, DIDO1, RNF7, ZNFX1, PSMC3, TAF5, CTBP1, MRPL1, RPL36A, SNAP25, MECP2, LAMB1, TOMM40, PPP2CA, PPIG, UPF3A, RUVBL2, ANAPC7, PTBP1, MRPL15, RPL5, PSMA8, WDR26, COPE, SNRPF, SNRPN, RPS16, YWHAG, WDR12, LUC7L, DICER1, PTK2, CUL2, VPS11, EIF3G, ATP5F1A, EP400, POLR3A, ARFGAP2, SETDB1, POLR3B, NUP160, ING1, RPS23, TIMM17A, RPL27, MRPL17, PDCD4, RANBP10, CCDC12, NUP155, PSMB6, POLR2C, SF3B6, MED23, UPF3B, USP28, PPP2R5C, PRKAG2, GEMIN6, SNX1, EXOC5, RPS3, CLUH, ZFYVE21, TAF12, COG8, SNRNP40, PRPF19, NUP98, COPS8, XRN2, RPS10, PRKAR2B, ANAPC1, GID8, PIGS, CYC1, TMED4, RBBP4, RPS14, PLRG1, PPP2R5A, TAB2, PDP1, RPL32, RPL10, CAPZA2, MRPS10, RBBP5, RPL4, YEATS4, URI1, ANAPC4, THOC7, SETD1B, TARDBP, PPIL3, ELP4, CNOT7, UTP6, PRPF38A, RPL13, AP2M1, RPS21, GATAD2A, MED1, MRPS35, MPP3, BAZ1B, NASP, ATP6V0A1, ACTN1, CCT6A, COG2, LAMA3, RAB10, ELP2, VPS41, HSP90B1, GTF2H1, CTNNB1, MCM6, PSMD3, CSTF2T, NUP93, KSR1, STAM, MRPL44, ERCC3, RBM25, STAG2, HTATSF1, CACNA1B, STK38, EIF4A3, MED8, RAD21, RPRD2, FAM50B, COPS6, SSRP1, RUVBL1, TCERG1, PALS1, EXOC2, COX4I1, NHP2, HNRNPA1, VPS35, COPA, LSM8, DNAJA4, EXOSC6, RPS9, CRNKL1, SEC16A, PPP6R2, POLR2H, SYK, HDAC1, STX4, CCT7, RPA1, EFTUD2, NUP85, MKLN1, CD2AP, PSMD2, GEMIN5, LAMA5, TAB3, RPS28, MRPL40, ATP5F1C, PSMA5, CPSF6, DPF3, ADRM1, EIF4G3, DDOST, SIN3B, PAXIP1, HNRNPM, NUP50, CDC5L, WDR3, ARID1A, PRKAB2, LSM6, RPL7A, HNRNPR, RPL28, FBXL20, ASH2L, ISY1, SRP68, PSMA6, PSMD11, RARS1, GEMIN2, MRE11, RABGAP1, IPO4, CCT5, RPL10A, RPL27A, MRPL23, MYBBP1A, CWC27, STAM2, RNPS1, RPL22L1, ARHGAP17, SLTM, BUB3, PPIL2, GNL3, SMARCA4, MED18, TOMM20, ATP6V0A2, UPF2, POLR2B, PSMA4, GATAD2B, POLR3C, LSM4, AAAS, IARS1, COG1, WDR47, PQBP1, MRPS14, CHUK, CCT8, ATP6V1H, WDR77, EIF4A2, PSMD6, SEC24A, TAF15, COG4, RPS12, RPL18, RAB8A, CLU, EIF2S1, DDX39A, AP1B1, SAP18, ZEB2, UQCRFS1, EIF2S2, RPL13A, BCAS2, PRKAG1, RFC1, SNRPG, ELP1, CDC27, PSMD8, WDFY1, NDUFA6, MTA3, CCT2, RPL22, TAF2, SFPQ, POLR1B, VBP1, NUP153, KDM1A, RBM39, LEO1, AIMP1, POLR3H, HMG20A, MRPS2, TBL3, SMN1, SNRPD2, C9orf78, SH3KBP1, PPP2R5D, ETF1, PDHX, DHX35, EVI5L, MARK2, CAPRIN1, PRPF6, DDX23, CNOT2, RPL36, SRC, MED16, HNRNPL, UQCRC1, SNX6, MRPL13, EIF4E, INTS7, NUP37, POLR1C, ACTR1B, RPLP1, TMED10, TLE4, SMARCD3, RPL23, RPRD1A, CCT4, RPS25, DDX3X, EIF3I, RFC3, PPWD1, EXOC6B, CBX3, GNAO1, PIGU, NDUFS7, DAZAP1, MRPS18C, SRP72, UQCRHL, PRKAR1A, BTRC, ARPC2, JUP, RPL37, TRAPPC6A, PDS5A, PHF21A, ATP5PD, NUDT21, NXF1, TAF1, CUL1, POLR2A, TCP1, CASC3, AZI2, RPL15, MAGOHB, THOC3, TFAM, UQCRB, BOLA2B, PHF10, PABPC1, KMT2B, MRPL3, PRKAB1, DDX5, TARBP2, GNAZ, SF3B4, PSMD13, DARS1, TAF6, YPEL5, DDX20, GSPT2, DHX15, MRPS16, EIF5, TRAPPC3, MRPS7, GNL3L, CKM, DNAJA2, XRCC5, RPS8, IQGAP1, MRPL4, EXOSC9, LSM7, EVI5, TUSC3, RPL24, RPS6, EIF2B3, TRAF7, TCEA1, CABIN1, VPS33B, PSMB7, SNX2, MRPL16, GPATCH1, PSMD14, ACTR2, GTF2E1, CTR9, MAP3K7, ACTR3, SIN3A, UBE2R2, ATP5MG, DMAP1, TLN1, MCM3, AGO2, EIF2B2, PAF1, CPSF3, SRP14, MRPS11, LSM3, MRPL22, SNRPD1, UPF1, AP1S1, GEMIN4, REL, SF3B1, MRPL27, GTF2F1, COPS4, ALYREF, DKC1, CNOT8, POLR1E, ITGB2, COG3, HGS, PRMT5, RPS17, MRPS17, NDUFB6, PRKAR2A, GNB1, RFC2, PSMA3, NDUFS3, XAB2, ATRX, THOC2, STRAP, MAEA, SNRPA1, SMG1, UQCRC2, TRRAP, INTS10, PSMB3, CTBP2, AP1S2, PRPF8, G3BP1, CDK14, SEC31A, SUDS3, SAP130, EIF1, SMARCE1, TRAF2, SMC3, STX1B, NUP107, CNOT10, ATP6V0C, PRP4K, API5, NUP62, RPL30, HSPA13, RPRD1B, PRKDC, ATP6V1C1, COPS3, PI4KA, EXOSC5, FLNA, CCAR1, CHD4, ATP6V1F, BCAR1, INTS4, ARCN1, TAF5L, NUP43, CCT3, XRCC6, RPS15A, BRAF

Column: MSB-16-e9596-s010.xlsx-Tab3-Unnamed_6
Caption: revealed distinct proteome changes induced by partial proteasome inhibition in brain (Fig 5C and **Dataset EV8**)  Dataset EV8  Click here for additional data file
Genes (619): CNOT1, SF3A3, SRC, MRPS11, PSMD2, PSMA8, MTA1, HSPA5, ACTBL2, RPS17, VCL, PDS5A, PDHA1, PSMD11, THRAP3, RPL24, PSMD3, EXOC4, RBBP5, ATP6V0D1, RPL34, STRAP, CTNNB1, NUP133, PFDN1, RPA3, STX1B, RPS27, VPS11, GNB5, RPL22L1, PRPF6, MRPL28, ATP6V1H, PFDN4, THOC5, PSMA6, OGT, SNX2, CPSF3, PSMC6, SNRPF, DARS1, TFAM, MRPS7, PPP2R5E, VAMP1, MRPS14, NUP62, WDR12, PDP1, HNRNPA3, MRPS5, CPSF1, WDR5, COX4I1, LUC7L, TMED2, ARCN1, STK38, LAMA5, TARDBP, TRAPPC1, RAE1, COX5A, GTF2F1, PNN, SSRP1, EIF3B, KARS1, HTATSF1, SF3B3, JUP, GNAI1, MEAF6, PRPF19, ILF3, PRPF40A, BCAR1, PQBP1, VPS35, COX4I2, AP2M1, ATP6V0A2, SSB, TAF15, RPL23, MECP2, CCT6A, DHX15, NXF1, ATP6V0C, CCT8, ITGB4, UQCRC1, GPS1, EIF4G2, SNRNP40, STT3B, LLGL1, RPL39, C1QBP, COPS8, ATP5F1B, MRPS25, PSMD10, ATP6V1E1, NUP153, SRP14, RPS19, CNOT10, RPLP0, AP1S2, CLU, VPS18, RBM5, PPP2R5A, MRPL38, BUB3, MRPS16, HNRNPUL1, MRPL2, RPL23A, MKLN1, NDC1, COPS2, SAFB2, ILF2, RPS4Y2, SEC13, VPS33B, TUSC3, MRPL10, HNRNPAB, POLR2H, ARID1A, PPP2R5D, PDHB, BCKDK, SF3A2, IKBKG, DEK, MRPL43, NDUFB6, SAP18, RPL7A, RPS10, LSM7, TRAPPC3, XAB2, SNAP23, HNRNPK, EXOC8, LSM2, RPS8, CDC73, BBX, NDUFS7, ECPAS, CCT3, PRKACG, STT3A, COPS4, STAG2, ERH, EIF2S1, MRPL11, CTR9, HSPB1, AP1B1, MYBBP1A, SMN1, RCOR3, SAP130, SF3A1, CSTF3, PDK3, BCKDHA, GNL3, ARFGAP2, RPL10A, CPSF4, RPSA, CPSF6, UQCRQ, UQCRFS1, STX4, RBM39, MRPL32, COPS7A, CDC37, PSMA4, UQCRHL, ATP5F1D, SNRPB2, LLGL2, TRAPPC4, CASC3, MTA3, MRPL4, UQCRB, MRPS15, SMU1, XRN1, KDM1A, CSTF2T, RPL17, IARS1, RPS2, VPS29, BAZ1B, NDUFA6, POLR2E, EIF4G3, RPS27A, DNAJA2, CKM, EXOC3, ATP5PB, SF3B4, ATP6V1C1, EXOSC10, CDK11A, DNAJA4, ARPC2, CNOT6L, EXOSC6, COPB1, RAD21, ARPC3, NDUFAF1, SNAP25, H3-3A, GATAD2A, RPS9, YWHAE, PPWD1, CRNKL1, EXOSC5, MAGOHB, RPL7, HSPA6, DIDO1, SEH1L, RPL19, HDAC1, SKIC8, DNAJA1, EXOSC3, EIF2S2, RANBP9, RUVBL2, VBP1, COPS6, TBK1, SRP54, RPS14, ATRX, CNOT2, RPLP2, SMC3, MRPS35, RPLP1, SEC16A, THOC7, ARPC1A, LAMC1, PSMD1, LSM3, RPL18A, LARP1, TAB3, RPL18, RPL11, HSP90AB1, XRCC5, RPL27A, MRPL16, THOC2, ATP6V1F, PFDN6, RPL30, COPS3, RPS6, ATP5F1C, ATP6V1G1, SUGT1, COPZ1, HNRNPM, NUP98, SEC23B, COX6B1, PI4KA, PSMD13, ATP5F1A, PSMB1, SNX1, RPL27, MSI2, YWHAG, RPL21, EIF3G, SIN3A, ATP5IF1, PSMD12, CUL2, RPS11, EIF2B1, PSMC1, MRPL15, SRP68, PSMC3, TRAPPC8, ARPC1B, TRAPPC10, RPN2, GNAO1, MRPS10, MRPL46, WDR47, DLAT, LAMB1, PARP1, SYF2, RPS13, CPSF2, RPL13, SNRPD2, HNRNPU, POLR2B, PTBP1, CCT2, PPP2R5C, RPS24, DAXX, PPIL3, RPL28, DLD, PRKACB, SRP72, RPL14, EIF2B4, MBD3, RPS15, POLR2I, EIF4G1, ADRM1, COPB2, PRKAR2A, CCT7, PSMD6, NPM1, RPS20, HNRNPA1, TJP1, MRPL53, RPL35, CNOT11, RPL7L1, EIF3J, IQGAP1, PAF1, DHX35, POLR2A, LSM4, CKB, RPL32, MRPL1, COPS5, TOP1, PSMD5, ACTR3, EIF4A3, BCCIP, EIF3I, PSMA3, HDAC3, RPRD1A, TMED4, RPL8, CCT5, NUP35, ARPC4, SEC23A, AIMP1, AIMP2, LEO1, RPS28, VPS26B, PSMB2, DDX41, RPL10, MRPL3, SEC31B, MFAP1, ACTL6A, SEC24B, PRPF8, MRPL23, API5, RPS16, RPL36A, RPN1, PSMB6, ACTR1B, GEMIN5, FAU, TCP1, CDC34, RPL6, ACTR2, DDX3X, SNRPG, PDCD4, PLRG1, EXOC5, SUGP1, PPP2R1B, RPS12, PSMB7, PSMD7, PRP4K, RPA1, PRKAR2B, PSMC4, CUL1, IPO4, MRPL44, GEMIN2, SFPQ, DRAP1, PABPC1, LSM8, NUP107, RPL38, ASH2L, EIF2B3, UQCRC2, TRIR, RAB8B, MRPS18C, PXN, CCT4, RPS21, AP1G1, RBBP7, EIF2B2, RPRD1B, ARPC5, NUP214, YWHAB, MRPL40, SF3B1, GNB1, MRPS23, DPY30, EIF3L, MRPL21, RPL22, EIF2B5, DDX39A, BCAS2, SMARCA2, EXOC2, NUDT21, MRPL27, RPL5, PSMC2, XRCC6, NUP50, DDX5, FAM32A, ATP5PD, CDC5L, YEATS4, RBM8A, SF3B6, RPS23, MAGT1, H2AX, CCAR1, EIF5, ZMAT2, TRAPPC6A, MPP3, TMED7, RBM25, RPS25, TMED10, CTBP1, VPS16, DHX9, ALYREF, CD2BP2, HNRNPD, WDR77, SRRM1, MRPL17, PSMA2, ATP5MG, VPS33A, VPS26A, RPL9, NOSIP, RPL35A, TRAPPC5, PSMD8, RPS3, EP400, CTNNBL1, EXOSC9, ISY1, HSP90B1, SNRPD1, FAM50B, TLN1, LARS1, PPIG, NUP54, CWC15, GID8, MRPS17, RPS7, TBP, GATAD2B, NUP160, RPS15A, GNAZ, COX5B, NUP85, STAG1, MRPL22, WDR26, RNPS1, SVIL, TCERG1, COPA, RPS3A, HSP90AA1, FIP1L1, G3BP1, MIF4GD, CAPRIN1, PDHX, TBKBP1, COPG2, CTBP2, DDOST, RPL4, MAEA, PSMD14, SMARCE1, SF1, STXBP5, XRN2, RBM10, RPRD2, RAB8A, HNRNPR, EFTUD2, SNRPN, EIF1, SNRPA1, CHD3, MRPL13, HSPA4, PSMA5, STX11, RPL36, SEC31A, SEC24A, SMARCD1, MRPS9, PRMT5, RAB10, NUP205, SMC1B, ATP6V0A1, RBBP4, LSM6, AP1S1, MRGBP, SNRNP200, SMARCC1, TBL1XR1, PSMC5, NDUFS3, PRKAR1A, VPS39, GNAI2, RFC1, ATP6V1D, MAP3K7, POLR2C, DDX23, COX6A1, POLR2D, RPL3, SNRPD3, TPR, CNOT8, RPS26, HNRNPL, EWSR1, COPE, PFDN5, RARS1, EXOC6B, RSL1D1, PSMB3, PRKAR1B, EIF3A, CNOT6, CYC1, RPL15, PDS5B, ITGB2, PRPF38A, SAR1B

Column: MSB-16-e9596-s009.xlsx-Tab2-Unnamed_1; MSB-16-e9596-s009.xlsx-Tab2-Unnamed_2
Caption: identify proteins enriched in these aggregates as compared to the starting total brain homogenates (**Dataset EV7**)  Dataset EV7  Click here for additional data file
Genes (71): EIF4A2, GAPDHS, PABPC1, UBA52, HMGB1, MYH9, H2AZ1, ATP5F1A, FLNA, RPS7, WDR1, RPS15A, PGK2, TUBA1C, EEF1A1, SLC25A6, GAPDH, HSPA5, PSMC1, RPL4, FLNB, MAP4, SDHA, CALU, SETSIP, CTTN, HSPA6, MYH10, MYL12B, HSP90AB1, RPL6, CAMK2B, VCP, EIF2S1, YWHAB, HSP90B1, YWHAE, ACTN1, HSP90AA1, YBX1, CRABP1, HSPA9, NEFH, RPS3A, LDHB, RPS14, RPS4Y2, TPI1, HSPE1, EIF2S3B, DYNC1H1, RAB11A, ENO1, PGAM2, ATP5F1B, RPS3, H3-3A, NACA2, HSPD1, RPS25, TPM1, CCT4, RPS9, RPL7, RPL17, RPS8, PSMC3, RPL10A, PKM, RPS16, HNRNPK
